Paper: PMC10704506
Source: Rummagene, which extracts columns of genes from supplementary tables. Genes are given as human symbols even where the study used another organism, and not in the table's order.

Column: fgene-14-1260995.nxml--Gene
Caption: fetuses with (likely) pathogenic genetic variants. We detected nine fetuses harboring VUS (9/51, 17.6%) (**Table 3**)  Clinical characteristics of VSD fetuses with VUSCTU2STAG2HSPG2CHD4JAG1CDK8FBN1ROR2TRIO
Genes (9): HSPG2, JAG1, CDK8, CHD4, TRIO, CTU2, ROR2, FBN1, STAG2
